Gene lists read by software from the paper's tables and supplementary files (Rummagene). Names were converted to human gene symbols, whatever the organism studied; row order is not kept.

Genes (6): IGFBP1, IGFBP6, IGFBP4, IGFBP2, IGFBP5, IGFBP3
Column: 11102_2021_Article_1191.nxml--Mouse_lines
Caption: each mouse line and this information is summarized in Tables 1, 2, 3 and **4**  IGFBP transgenic and KO mouse linesIGFBP1IGFBP1 KOIGFBP2IGFBP2 KOIGFBP3IGFBP3 KOIGFBP4IGFBP4 KOIGFBP5IGFBP5 KOIGFBP6

Paper: PMC8603657
